Source: Rummagene, which extracts columns of genes from supplementary tables. Genes are given as human symbols even where the study used another organism, and not in the table's order.

Genes (803): NECTIN2, KMO, FMR1, COL8A1, MME, RTN4, GLT8D2, ANGPTL2, GOLGA8O, ATOH8, CCSER2, MCF2L, NDRG4, MOGS, CEBPD, ATP9A, SERTAD4, SCN3A, AKT3, TM7SF2, B3GNT5, PLCH2, NRIP1, WSCD2, COL6A3, EEIG2, RAB26, KIF5A, NUDT9, XG, CYB561, GRB10, HOMER1, LPIN3, LSS, TMEM154, LRAT, SLC29A1, OGT, TMT1A, MGAM, EPHA2, RPH3A, ARG2, FBXW7, DHRS2, TIPE3, TMEM132B, PEBP1, GOLM1, TNFRSF21, NAV3, HID1, REPIN1, BBX, ERFE, ABHD16A, TBL1XR1, RIMS4, ADRB2, RABGAP1L, PCSK1, B3GAT3, PASK, SDS, CD9, JAK2, DNASE2, DENND4A, PSD4, MYO10, NACAD, GNG2, POR, KCNK5, CEBPB, NR0B1, BCL2L1, FAP, DOCK10, COL18A1, KIF5C, GPR137B, TTC8, NTHL1, CCS, ARL16, WNT4, THAP2, DBI, AHCY, DUSP8, NFKBIA, KCTD12, MT1E, SKIL, AKT1, ZDHHC9, RASGRF1, ACKR4, KLKB1, TBC1D22A, CAPZB, SYT7, SLC44A4, NEK1, ID4, SLC7A11, FHL5, TSPAN9, THSD4, PRKCE, TBC1D8, SCN9A, LMAN2, ASXL3, MTMR7, CCL26, SMPD1, DTNA, GRIA3, NTN1, TRPC4, GALNT2, SIL1, CRISPLD2, PHTF2, FAXDC2, RALGDS, P4HB, TMED4, TLE1, NDRG2, CAMK2N1, FXYD2, ATRAID, CACNA2D1, IL33R, DNAJC22, HGD, GCLM, SLC16A9, APBB2, ATP13A3, OGDHL, KRT19, PTGS2, CRY1, RHOB, PI15, ESYT1, GCH1, SYNGR2, LPL, PRSS12, GLS, HIF3A, MAF, GDA, FOXP1, KLF13, NEXN, TCF4, MGAT4C, MVD, LDLRAP1, NR3C1, IKZF2, PDK4, ATF6, CDH6, OLAH, MLLT3, GPD1, PPP2CB, ZNF395, ANK1, TRPM4, PAM, RASGRP3, SLC45A1, SLC2A1, EFNA5, RAB30, ERBB2, TDRD9, IL1B, UBE2QL1, TMEM37, PTBP3, VMA21, STAT4, MBNL2, PDE4B, EHBP1, INS-IGF2, TMEM258, C1QB, RAB3IP, IRAK3, TENT5A, ABCG1, TSC22D3, PAPPA2, DSC2, DAB1, CLDN5, GAD2, ANXA6, RAP1B, ANGPTL4, CA9, NAGLU, TSHZ2, GM2A, CYP1B1, CHL1, AKAP12, MYLIP, PRSS23, FSD1L, PFKP, CAPN1, VIM, ALDH6A1, PEG10, RAB27A, PROSER2, ITGB4, YIPF3, SLC22A17, CHODL, ALOX5AP, SYTL5, GTF2IRD1, SGCD, TINAGL1, CEL, PPP1R1A, ABHD2, FOXP2, SLC6A4, CABP7, RERG, MYO3A, ZDHHC21, FABP4, SLC38A4, SYNDIG1L, SPIDR, SYNDIG1, CREM, SPRY1, FGF14, CDC42SE2, ITGA1, MARCKS, ANKRD65, AMACR, ABHD12, SUSD2, ANKRD39, SLCO5A1, CD99, TGFBR1, CDK6, CTSE, MMAB, TCTA, MIB1, MT2A, FYB2, ACP2, EPS8L1, GRIN2A, GFUS, MEGF9, NKX6-2, ACLY, ISL1, KCNJ8, COMTD1, LRATD1, PDK3, MAP3K2, IGSF11, ITGA10, GAS2, ACAN, SPTSSB, TNFRSF11B, CD36, SYT16, SMOC1, SDC1, ARSI, SHISAL1, SLC44A2, RASSF4, PYCR1, KRT8, LDAF1, ERG28, CHML, NRP2, PAIP2B, UNC5D, ITGA5, EPHA8, HHEX, SSTR5, SYNGR4, TIFA, NOMO2, MAT1A, NOL3, LARGE2, KLHL41, MRPL34, CRH, CARS2, VWA5A, SLC6A14, SLC30A2, GOLT1A, SUSD1, MATCAP2, GP2, PPP2R2B, SCD5, RABAC1, CHST4, SSTR2, EPS8, EXPH5, PTK2, FST, GJA3, PAWR, UPB1, CD164, SLC2A2, MGAT1, FADS2, ZNF148, RASD1, GINS2, NNMT, VSIG4, P2RY1, CCND3, SRXN1, MST1R, CPNE3, BEND7, ZNF608, PARM1, B4GALT6, RGS17, EPS8L2, CARMIL3, SLC6A2, ARG1, BACH1, SPC25, CXXC4, MAMLD1, FKBP9, GREM1, MARCHF7, TMEM150C, CUL7, CTSD, EYS, EPHX2, SLC44A5, RAB3GAP2, KLF9, ELK4, MSMO1, BICD1, ACSS2, LDB2, POLR3H, GGT5, CTSZ, SOCS5, SLC27A3, ATP2B2, SEMA3B, PRSS8, UGP2, WARS1, NKX6-1, SMAD9, PAX6, ARL4D, POMGNT1, SYT8, CHST9, CHST3, SCN1B, TYK2, PLEKHH2, DCXR, FKBP1B, ENDOD1, NPTX2, RFX6, PTGER3, KLF6, EEPD1, CA12, ELL2, AFF3, ACACB, MYDGF, ACP3, PAK3, LRIG3, KL, ALG3, PARP8, PAPSS2, SREK1IP1, PLD1, MAP3K5, PARP15, ARHGEF10L, IL6R, TUFT1, HPN, TAPT1, AGR2, DEPP1, CPEB3, INHBA, SLC7A2, AHNAK, PTP4A1, FSTL3, ALDH3B1, MEIS2, TSPAN1, GCNT4, ATP6AP1, OSBPL10, TRDMT1, PARP9, HAUS8, SLC39A7, TNFRSF19, FLRT2, SIX2, GYG1, TENT5C, NT5DC2, PAQR7, SERPINE1, PRR15L, TMOD1, MUC13, DDIT4, SLC2A13, EPCIP, TCAF2, KPNA1, ICMT, BCL9, B3GNT3, MCRIP2, DAPK2, RXRA, IL11, GUCY1A2, SLC1A1, THRA, C1GALT1, IL17RC, DCN, PTGDR2, PLAT, SLC35D3, CADPS, PDE4D, SLC39A14, COLGALT2, MMP16, TMEM184A, EDN3, KCNF1, ITGBL1, LAMB2, ZNF503, MRAP2, GEM, PTPRZ1, EDARADD, APBB1, NID1, DDX60L, SMARCA2, HYAL2, SFN, KCNT2, FNIP2, SRPX, NECTIN3, CCN1, SERTM1, LRRTM2, EDIL3, CDH22, HES1, CEACAM5, ANKRD12, HHATL, VSIR, ZNF711, ALS2CL, PDXDC1, CPLX2, TGFBR3, SIX3, IPMK, TMEM200A, SUSD4, LIG4, MGP, ERICH5, XRCC1, TFCP2L1, FN1, DNAJC12, PIK3R1, SH3RF1, INSR, ALDH1A1, FAM149A, ZNF292, NIPAL4, MARCHF1, LMNTD1, NAXE, ZDHHC22, RAD21, E2F1, TDP2, MALL, TIMP3, DDOST, IGSF8, ZBTB41, PMAIP1, PTP4A3, LRRN1, DNASE1L1, C1QA, FBLN5, NFE2L1, DNAI1, P3H1, CRY2, VIPR1, HSPB1, GPAT4, CSRP2, LLGL2, RUFY3, KANK4, SLC5A1, FAM131C, ZNF703, IL20RA, P4HTM, PHIP, ETS2, ERO1B, KRT40, PPP1R3B, ABCB6, CNTN3, NES, FHOD3, TBC1D30, RNF217, RIPOR3, SLC36A4, IDS, OCRL, JAK1, TACC2, CLIP4, S100A14, COQ8A, ST6GALNAC5, ICAM3, TNFAIP6, ARFGAP1, OGFOD2, RPS6KA3, FGF2, TMBIM1, OXGR1, SRD5A1, MARK1, ATP1A1, LMO1, GNE, SIM1, SACK1B, SAMD5, SCNN1A, KRT7, B3GALT2, ABHD13, RTN4RL1, PLOD1, INPP5A, FAM53B, F11, VPS37A, SPON2, RALYL, ENTPD6, HECW2, PGR, SUSD6, MGLL, RSAD2, TFEB, ZBTB16, TANGO2, MCHR1, SLC30A8, ALDOC, ZDHHC2, CNOT6L, BPIFC, LGALS4, MNX1, SLC18A2, LAMA2, TSPO, MOB1B, APMAP, NKX6-3, LGI3, SUCO, SSBP2, NKX2-2, PKP2, OPLAH, MBOAT4, TLR5, ERRFI1, ESRRG, GAS6, RAB3B, ACMSD, RNF207, SEMA3A, ERGIC1, RGS9, KIRREL3, CASTOR1, PHKA1, GALNT13, PALM2AKAP2, SYT4, CCNQ, TCAF1, TCIRG1, MPP1, ROBO2, PTPRT, CEP170, BCL2L13, NR1D2, SLC29A4, CELF2, SEC14L2, MXD4, PIK3R5, FAT1, OTULINL, TIMP4, CA8, N4BP2, RCAN2, KCNAB1, MAPRE1, MVB12B, ACVR1, COG2, EMP2, GABRB3, TEAD1, JMJD1C, PFKFB2, ALDH2, GRK3, FKBP5, GPC1, SLC29A2, CRELD2, DMD, CNOT12, SCARA3, TUBA1A, MIDN, UNC5A, CALR, F3, RGS4, FLVCR2, VLDLR, LIMCH1, WDR13, EVA1C, PER3, DST, LCN10, ASB9, GJD2, CBS, AGT, GNA13, UBE2B, SPRY2, COPS8, PALLD, MAGEH1, SIRT1, FABP5, UFD1, CTSC, SPARCL1, C4BPB, SLC37A4, FUNDC2, ASPG, C21orf91, INS, BANK1, MYH10, HYAL1, F2RL3, PAQR8, CCN4, ING2, SYT14, NEFM, TRNP1, PTPRB, STON1, C6, SPSB1, CDH18, DIRAS3, SLC75A1, PPP5C, RBM47, ADCYAP1, HMGB3, LRRC10B, TDRP, CNKSR3, UNC93B1, CHPF, CORO2A, CD163, FLRT3, ABAT, MIGA2, ARVCF, TTC39C, ANKRD28, FADS1, NISCH, NIBAN2, SLC6A19, APOL4, FKBP10, CES4A, ATP1B1, MMP28, TMEM65, RRBP1, PCYT2, FA2H, PWWP2B, GREB1, ALCAM, DHCR7, DPYSL3, KDELR3, MVK, FBXO31, ALDH1L1, KCNMA1, ATP2B1, MARCHF8
Column: pgen.1009531.s014.xlsx-Sheet1-Unnamed_8
Caption: genes with significant evidence for differential expression (FDR<0.10) in glucocorticoid signaling at high-dose treatment (**S6 Table**)  Genes with differential expression in glucocorticoid-treated islets.Genes with differential expression in each treatment dose and duration using DESeq2.(XLSX)  Click here for additional data file

Genes (710): DST, SCN3A, ATF6, BANK1, CD99, SV2B, AGFG1, KLHL29, TNFRSF11A, TCAF2, SYNDIG1, SEC14L2, CCDC88C, SERPINE1, NKX6-1, PAX4, CD274, PRR15L, LRRN1, SLC39A3, ID3, AP1AR, AHI1, PARM1, SPRY2, TMEM60, DNAH5, SLC45A3, EXOC8, ACP3, IL11, CD5, PNP, ESRP2, MMP28, CHAC2, STK39, GALNT2, LRRC42, TNFSF15, PHACTR3, USP53, CA8, MOB1B, CASTOR1, FRMPD1, PPP2R2B, KMO, SLC6A2, SLC19A2, TIFA, ZC3H14, ANK1, SYT4, YBEY, CNTN3, SIX3, SLC34A2, RGS2, GLS, SPARCL1, ELL2, KCNK10, CDC42SE2, GALNT10, GCLM, CCN4, TDRP, KIF21A, FZD5, PPP1R14C, WDR5B, PIGA, PHLDB2, IVNS1ABP, OLFM2, ADAMTS5, MMP16, GREB1, XBP1, USP25, NCEH1, ADRB2, IGSF10, GCNT4, NEFM, SLC6A4, SLC38A4, RPL17-C18orf32, HSPB1, RGS4, PRRX1, ZNF624, SAMD5, TGFBR3, SLC7A2, RLIG1, COG2, PDK3, TMEM61, SCD, RB1CC1, TBC1D8, NEDD9, RASD1, NHS, ABAT, TMEM154, SLC27A3, MSC, NNMT, ELMO1, ZFP36L1, CTAGE6, F2RL3, CITED4, PAX6, PDZD8, FYB2, NPTX2, PDE3A, CBFA2T2, B3GALT2, TDRD9, CORO2A, WWC1, WFS1, ALKBH1, OLAH, NFKB2, RORC, GYG1, LCN10, ENDOD1, CCDC6, TBC1D30, IGSF11, ELK4, NR3C1, ATP6V0D2, SLC43A2, IL24, RGS9, FKBP1B, EMP2, PPP2CB, SLC16A9, DAB1, H2BC21, CDH22, B3GNT3, EPCIP, BRD7, ABR, MLLT3, DNAI1, ATP13A3, AHNAK, CPTP, C1orf21, ABHD17C, PRKCH, TTC8, CLIP4, MYO10, EPB41L5, TFEB, OSBPL1A, SYT5, MARVELD3, RAB3B, XK, RDH12, PDE4B, TLR5, NUDT16, ZNF189, GLIPR2, GPC1, ATP1B1, DOCK7, ASPG, RCAN3, SCNN1A, CDC42EP4, HOMER2, XG, TTLL12, ZNF816, MINAR1, MAPRE2, CRY1, NOL4, TENT5C, AFF3, SSTR2, STON1, FAT1, TSC22D3, FST, CCND3, FFAR2, KLHL41, ZBTB16, MSI2, LEFTY1, OTULINL, HSD17B11, KCNJ16, SMIM5, GAD2, CRACD, HIF3A, TAT, ETS2, GRIA3, ESYT1, RHOBTB3, PMAIP1, TTC39B, FLRT3, PER2, GJD2, TMED8, INHBA, KLF9, WNT4, TBC1D12, CRY2, PI15, ERRFI1, KLF13, FAM135A, SOCS1, SUSD6, SPC25, MYO3A, GPRIN1, SLC30A2, CPLX2, FAM131C, LFNG, KCMF1, MCU, FGF2, RFX6, KCTD12, NOL3, ITGA5, ALPK3, XRCC1, ATP1A1, SLC6A6, SPTSSB, C22orf42, PLD1, BRINP1, TLE1, LRATD1, MARCHF8, NES, ZNF608, FUNDC2, FKBP5, EDARADD, PDXDC1, SLC5A1, RASGRP3, UFD1, IL6R, SUN1, ERICH3, MT2A, SEMA3G, UGP2, HAL, TOR1AIP2, ARHGEF26, KLHL2, DIXDC1, PRKACB, FOXP2, DOCK10, JMJD1C, BMP2, FN1, HAS2, MARCHF4, BNIP5, JAK1, LMO1, BOK, SLC26A2, MXD4, TEF, TMOD1, NEURL1, LDB2, LASP1, BAG3, SIK1, SUCO, P2RY1, CREM, MAF, HES1, CDK6, KCNAB1, GINS2, SQSTM1, KIF19, PAQR8, PDE1C, ARHGAP18, FAXDC2, MAP3K5, FABP4, PAK3, B3GNT5, RXRG, SLC14A1, PITPNM2, GPX7, PDK4, ZDHHC9, APOBEC2, STRADB, SPON2, GRIN3A, DTNA, PKP2, PLAT, NAV3, PHGR1, WDR41, LRAT, VAT1L, PHLDA1, NRTN, NECTIN3, CABP7, GAS2, NEBL, SOX4, SLC35D3, SLC45A1, NRIP1, TGFBR1, MYH10, SLC37A4, RGS16, INSM1, SACK1B, MAT2A, ZMYND8, LPAR4, TFCP2L1, TMEM132B, PLOD2, HMOX1, MPHOSPH9, ADAMTS18, CRISPLD1, IRF6, KCNA5, RSAD2, BDKRB2, ERICH5, IL20RA, BMF, PARP15, PTGS2, LMNTD1, TMEM150C, FAM135B, PTPRZ1, EXPH5, MAP7D1, PFKFB2, SLC17A6, LRIG3, GFRA1, KCND3, PLAU, NR0B1, PARP8, PER3, ERO1B, TLE4, KCNK16, PLCL2, ISL1, NKX6-2, KLF10, CCNQ, ING2, ADGRF4, KCNK1, ST18, MOB3B, ACLY, NEFH, ACKR4, AMOTL1, KLF15, SPSB1, TMEM204, GCFC2, SLC17A1, VIPR1, CMTM8, NTN1, RND3, FILIP1L, ADCYAP1, PLXNC1, UBE2QL1, RSPRY1, TNFRSF11B, BRS3, STX12, RNF144A, NDRG4, GDAP1, MRC1, ZNF844, DIPK1B, SYDE2, SLC25A29, ROBO2, LRFN2, NELFCD, MID1, INPP5A, CD163, CFAP90, HECW2, DNASE2B, CHKA, THRA, TRPC4, PYGB, SLCO5A1, CORO2B, TPD52, ARHGAP42, TUBA1A, SDS, CEBPD, SUSD4, TACC2, SPART, PRKX, SIM1, B3GNT9, PHKA1, PIK3AP1, KIF13B, PLA2G4C, LDLRAD4, FHL1, ETS1, C2CD4A, GCH1, PPM1E, RXRA, OPRD1, PPM1L, EHBP1, RASSF4, HAP1, RBM47, TAPT1, TCAF1, CEBPB, IL6, TMEM37, PARP14, LURAP1L, PBX1, KCNJ8, SPRY1, ARG2, FSTL3, PTDSS1, OSBPL10, CD200, TNFAIP8, MARCKS, SLC8A3, GRK3, IL1A, WSCD2, PTP4A3, SLC2A2, LRRTM2, ABCG1, MT1E, VILL, KCNK3, TMX1, ABHD2, CAVIN2, APBB1, NLRP1, NR1D2, EDN3, SLC1A1, SYT7, IL1B, ST8SIA1, TBC1D10A, GADD45B, DIRAS3, FAM110B, ID4, KHDRBS3, PSD4, GPR68, CCDC198, EEIG2, PPL, CAMK2G, PLK3, PDE3B, FLRT2, STRBP, CDKN1A, VAV3, ATP2B1, PIK3R3, PHTF2, CCL2, NRARP, ARL4D, NFKBIZ, MVK, EEPD1, MEGF9, ANGPTL2, C14orf93, NKX2-2, BCL2L1, GPR150, ELOVL6, C1GALT1, RPP40, RCAN2, PCSK1, DEPTOR, PCDHA5, GGA2, UNC5CL, MYLIP, JUP, RGS20, UBTF, XPR1, DIP2B, CHST7, DNPEP, IRF1, BTG3, KCNK9, CHD4, SYT16, TMEM200A, HGD, MGAT4C, MAMDC2, KCNK17, F3, DOCK4, CNP, ATP10A, APOL4, MUC13, GTF2IRD1, PDLIM1, RPS6KA3, NISCH, VEGFA, SMARCA1, THSD4, OCRL, DYNC1I1, ZNF703, CRH, RAB3GAP2, SUCNR1, KIF5A, GNE, HHEX, ASB9, SAMD11, POLR3H, CEP126, ADGRG2, ARSK, SSBP3, SH3RF1, SMOC1, PARP9, UNC5A, CCDC186, GPR142, TRIM9, MNX1, ARSB, OGDHL, PTK2, NUAK1, DEPP1, SAMD13, CSGALNACT1, STXBP5, DAPK1, OLFM1, CHODL, GAS1, LIPH, RTN4RL1, RHOB, SIX2, SRCIN1, BTG1, KCNJ15, CALCRL, ATAD2, NFKBIA, SPECC1L, MIEF2, FBXW7, CNKSR3, TMT1A, MCHR1, DTX3L, DNAJC22, KCNF1, TTC39C, MBOAT4, CLDN5, CAPN7, DENND4A, VWA5A, CD44, HERC5, CELF3, SEC22C, SLITRK6, NPR3, KCNMB2, RFX2, PTGES, TSC22D1, SHISAL1, ARHGAP12, EPHA4, EVA1C, GPD1, GPAT4, HMGB2, SMAD3, RIN2, MSANTD4, IL18R1, GEM, APBB2, LRRTM3, MRO, ZNF273, C1QBP, MIOS, RAB30, FBXO31, ORAI2, GHR, ANGPTL4, PIK3R1, SH3BP5, PLAGL1, WDFY2, FNDC3A, AKAP12, SSX2IP, ESRRG, GINS3, CNKSR2, ARG1, SERTAD4, FOXP1, PTPRT, BRCA1, CIART, ACMSD, CCDC184, IRAK3, PTPRJ, SOX5, KANK1, UBE2E2, MPP2, CNOT12, GGT5, ADGRG1, KLF6, RND1, WARS1, C2orf72, SCD5
Column: pgen.1009531.s014.xlsx-Sheet1-Unnamed_16

Genes (158): TFAP2C, RUNX3, BACH1, KDM5B, PML, ESR1, ATF3, SMARCC1, ZNF263, SUZ12, TF, IRF3, IKZF1, MYC, SPI1, CHD2, POLR3A, SMARCA4, NFYB, RXRA, BDP1, HDAC6, CTCF, SIX5, TAF7, ELK4, KDM5A, MEF2C, BCL11A, STAT1, E2F1, NRF1, HMGN3, GATA3, THAP1, NFIC, EBF1, MAFF, HDAC8, ZZZ3, MAZ, ZNF274, ELK1, SRF, RBBP5, RFX5, NR2C2, CBX3, E2F4, FOXM1, FOXP2, TEAD4, CREB1, BRF2, TRIM28, POLR2A, CEBPD, FOSL1, MAFK, NANOG, IRF4, RCOR1, NFATC1, SP2, STAT2, POU2F2, CEBPB, GABPA, FOXA1, SUPT20H, E2F6, BHLHE40, ETS1, ZBTB33, BRF1, RELA, JUNB, JUND, PHF8, CHD1, MAX, RAD21, NELFE, MYBL2, SIRT6, REST, UBTF, TCF12, HNF4A, EZH2, TBL1XR1, GATA2, MTA3, TCF7L2, GTF2F1, SREBF1, ELF1, ARID3A, SMARCC2, FOSL2, STAT5A, NR3C1, SP1, USF1, ATF2, MXI1, GTF3C2, GATA1, TBP, POLR3G, JUN, BCLAF1, YY1, ATF1, HNF4G, WRNIP1, HSF1, SMC3, IRF1, TCF3, PBX3, EP300, SMARCB1, PAX5, BCL3, CCNT2, TFAP2A, HDAC2, NFYA, ZEB1, ZNF143, BATF, ZKSCAN1, HDAC1, PRDM1, PPARGC1A, NR2F2, ESRRA, CTBP2, SAP30, SETDB1, ZBTB7A, TAL1, FOS, BRCA1, MBD4, SIN3A, GTF2B, POU5F1, ZNF217, SP4, EGR1, TAF1, CTCFL, USF2, STAT3, MEF2A, NFE2
Column: pgen.1009531.s012.xlsx-Sheet1-Unnamed_20; pgen.1009531.s012.xlsx-Sheet1-Unnamed_26; pgen.1009531.s012.xlsx-Sheet1-Unnamed_42
Caption: islet function (FOXA1: high-dose P = 1x10-5, low-dose P = 1x10-3) (Fig 2C and **S4 Table**)  TFs enriched in differential chromatin sites.Sequence motifs and TF binding sites enriched in differential islet accessible chromatin sites in each treatment dose and duration.(XLSX)  Click here for additional data file

Genes (17): NBEAL2, PER1, HHEX, TP53INP1, LIPH, PRICKLE2, ALS2CL, PIGG, CKB, CD44, ITGA1, KCNQ1, SLC30A8, ABCC5, ZBED3, CRY2, ACSL1
Column: pgen.1009531.s016.xlsx-Sheet1-Unnamed_5
Caption: Methods. We identified 126 fine-mapped variants at 51 signals that overlapped a glucocorticoid-responsive site (**S8 Table**)  Diabetes risk variants in islet glucocorticoid-responsive chromatin sites.Genetic variants in 99% credible sets from fine-mapping data or with nominal association in genome-wide summary statistic data from the DIAMANTE and Japan Biobank studies that mapped in islet accessible chromatin sites with differential activity.(XLSX)  Click here for additional data file

Genes (71): EFR3B, NPY, TSHZ3, CABP7, PCP4, TMCC1, KHDRBS3, CKB, TOX, ZBED3, SSBP2, PTGFRN, LIPH, HMGCS1, HES1, PLCG2, KCNQ3, ABCC5, LRP5, CRY2, ACMSD, PRKCD, ACSL1, ACAN, NFE2L1, NBEAL2, PDCD4, HEATR5A, CD164, ABR, PPP1R3B, CES4A, KIF24, LRFN2, TINAGL1, CDC42EP3, HHEX, C22orf39, CARS2, TGFBR3, GTF2IRD1, RIN2, AFF3, BHLHE40, SLC30A8, ITGA1, CEP43, ZBTB38, MED28, KCNQ1, ARRDC4, ANKRD28, TPH1, NKX6-1, KLHL29, SLC25A34, PDE4D, SLC30A2, NEFH, MICAL3, RALYL, CDIP1, FGF1, CYP1A1, CADPS, VWA5A, ERRFI1, GINS2, NEDD9, MUC13, PTPRJ
Column: pgen.1009531.s016.xlsx-Sheet1-Unnamed_12

Genes (39): NKX6-1, ZNF395, CHST3, MMS19, KCNQ1, ADPRS, STK39, CLDN5, JDP2, ESR1, CARS2, KCNIP1, VPS41, STRBP, PALLD, SLC3A1, STAT5B, TJP2, SPON2, PCP4, SLC30A8, GINS2, CARD11, BANK1, NEFH, DIP2B, SSBP2, HHEX, KLHL29, LIPH, STK25, SPTB, SPAG6, IL6R, PDK2, ATRNL1, HILPDA, ATOH8, IGSF21
Column: pgen.1009531.s016.xlsx-Sheet1-Unnamed_19

Paper: PMC8183998
